Paper: PMC12419457
Gene lists read by software from the paper's tables and supplementary files (Rummagene). Names were converted to human gene symbols, whatever the organism studied; row order is not kept.

Column: codas-37-4-e20240013.nxml-Table_3-1; codas-37-4-e20240013.nxml-Quadro_1-1
Genes (5): HDAC4 HDAC5 HDAC2 HDAC3 HDAC6
